Source: Rummagene, which extracts columns of genes from supplementary tables. Genes are given as human symbols even where the study used another organism, and not in the table's order.

Genes (1193): AARS1, ABCC4, ABCD4, ABR, ABT1, ACBD6, ACOT7, ACOT8, ACTA2, ACTB, ACTG1, ACTMAP, ACTR3, ADAT1, ADD3, ADGRG5, ADH5, ADIPOR1, ADIPOR2, ADNP, ADO, ADSS2, AFDN, AGO1, AGPAT5, AK2, AKAP11, AKAP8L, AKR1A1, AKR7A2, ALCAM, ALDOA, ALG2, AMMECR1L, ANAPC16, ANKRD10, ANKRD17, ANKRD46, ANKRD50, ANLN, ANO10, ANO5, ANP32E, ANXA11, AP1B1, AP2A2, AP5M1, APH1A, APLP2, APOE, APPBP2, APRT, AQP3, ARCN1, ARF1, ARF3, ARF6, ARHGAP12, ARHGAP17, ARHGAP21, ARHGAP45, ARHGAP5, ARHGAP8, ARHGEF12, ARHGEF2, ARL6IP5, ARMCX3, ARPP19, ASH1L, ASH2L, ATAD5, ATG3, ATG9A, ATIC, ATP1A1, ATP5F1B, ATP5F1C, ATP5F1D, ATP5MC2, ATP5PO, ATP6V0E2, ATRN, ATXN1L, B2M, B3GAT3, B4GALT1, BABAM2, BACC1, BACH1, BAG3, BAG6, BAMBI, BBS2, BBS9, BCAP29, BCAS2, BCAT1, BCL2L2, BDH1, BHLHE40, BIRC5, BLACAT1, BLOC1S2, BMP8B, BNC2, BORCS8, BORCS8-MEF2B, BPTF, BRD4, BRK1, BRWD1, BSG, BTBD10, BTF3L4, BTG2, BTN3A2, BUD13, C11orf98, C14orf119, C1orf226, C20orf204, C5orf24, C6orf62, CACNB4, CALR, CALU, CAPN1, CAPNS1, CARHSP1, CASC3, CASD1, CBS, CBX1, CC2D1B, CCAR1, CCDC6, CCL22, CCL3L1, CCL4L1, CCNB2, CCND2, CCNG1, CCNH, CCNI, CCNI2, CCNT1, CCT2, CCT3, CD276, CD33, CDC25A, CDC42SE1, CDC7, CDCA3, CDH1, CDHR1, CDK12, CDK2, CDK4, CDKN1A, CENPT, CENPV, CFAP298, CFAP418, CFL1, CHAF1B, CHD8, CHRNA5, CHTF18, CIC, CKAP2L, CLASP1, CLDN4, CLIC4, CLN3, CLNS1A, CNIH4, CNNM2, CNNM4, CNOT3, CNOT9, CNPPD1, COA1, COCH, COG3, COG4, COPB1, CORO1B, CORO1C, COTL1, COX5A, COX6A1, COX6B1, CPLANE1, CPSF1, CPSF6, CPT2, CRCP, CRKL, CRTC2, CS, CSNK1D, CSNK2A2, CSNK2B, CSTB, CTNNA1, CTNND1, CTSB, CTSD, CUL4B, CXCL14, CYB5D2, CYBC1, DAD1, DAZAP2, DBN1, DBNL, DBT, DCAF13, DCAF7, DCTN1, DCTN3, DCTN4, DDI2, DDIT4, DDX17, DDX23, DDX41, DDX5, DDX56, DEAF1, DEF8, DGAT1, DGCR2, DGKH, DGUOK, DHX15, DIAPH1, DIP2A, DKC1, DMTF1, DNAAF9, DNAJA3, DNAJB5, DNAJC14, DNASE1, DNM2, DOCK3, DOLPP1, DPP3, DPY19L1, DSC2, DSC3, DSP, DST, DTX2, DUSP14, DUSP23, DUSP5, DYNLT1, DYNLT2B, E2F4, ECHDC3, EDARADD, EEF1A1, EEF1G, EEF2, EFR3A, EHMT1, EIF2S3B, EIF3E, EIF3L, EIF4A2, EIF4B, EIF4EBP2, EIF4G1, EIF4G2, EIF5A, ELK4, ELOVL6, ELP5, EMC1, EMC10, EMC6, EMC8, EMP2, ENO1, EP300, EPB41, EPB41L2, EPC2, EPHA10, EPHB4, EPM2AIP1, EPS15L1, EPS8L2, ERCC1, ERG28, ERMP1, ESPL1, ETF1, ETFA, EXT2, EZR, F11R, FADS1, FAM117A, FAM193B, FANCD2, FAR1, FBLN1, FBXO22, FBXO30, FBXW11, FCF1, FEN1, FIG4, FKBP5, FLNA, FLOT2, FMNL2, FOXN3, FRAS1, FRAT2, FREM2, FTL, FUS, FXR1, FXYD6, G6PC3, GAB2, GABARAPL1, GABBR1, GALNT18, GANAB, GAPDH, GATA3, GCDH, GDE1, GDF11, GFRA1, GFUS, GGT7, GINM1, GLG1, GLUD2, GLUL, GNAS, GNB1, GNL2, GPC6, GPI, GPR137, GRAMD1A, GRB10, GRWD1, GSPT1, GSTA4, GTF2I, GTF3C5, GTPBP1, GTPBP6, GUCA1A, H1-2, H2AC8, H3-3B, H3C1, H3C15, HACD2, HADH, HAS3, HBP1, HCFC1, HDDC3, HDGF, HDGFL3, HEATR1, HEMK1, HEXD, HGSNAT, HIC2, HIF1A, HINT1, HIPK2, HLA-A, HLA-B, HLA-C, HLA-DMA, HLA-DPB1, HLA-DRA, HLA-E, HM13, HMGA1, HMGCR, HMGCS1, HMMR, HNRNPA0, HNRNPA1, HNRNPA1L2, HNRNPA1L3, HNRNPA2B1, HNRNPA3, HNRNPC, HNRNPDL, HNRNPF, HNRNPK, HNRNPL, HNRNPU, HNRNPUL1, HOMER1, HOXD4, HP1BP3, HS6ST3, HSD17B10, HSF1, HSP90AB1, HSPA4, HSPA8, HSPA9, HSPG2, IARS1, ICA1L, IDH1, IFI30, IFI6, IGDCC3, IGF1R, IGF2, IGF2BP1, IGF2BP2, IGFBP4, IGSF8, IGSF9, IKZF2, ILF2, ILF3, IMMT, IMP3, IMPACT, INPP5D, INTS8, IPO5, IPO7, IRF2BPL, IRF4, IRF6, ISOC1, ISYNA1, ITGA3, ITGB1, ITM2A, ITPKC, ITPRIPL2, JADE2, JPH4, JPT1, JRK, JUND, JUP, KAT6A, KAT7, KCNK1, KDELR1, KDELR2, KDM5B, KHDC4, KHDRBS1, KHSRP, KIAA0040, KIAA2013, KIF1C, KIF3C, KIFC1, KLHL23, KLHL8, KMT2A, KPNA2, KRCC1, KRT13, KRT5, KRT7, LAD1, LAPTM5, LARP1, LBHD1, LCP1, LDB1, LDHA, LENG8, LGALS9B, LHFPL2, LIMA1, LIMD1, LINGO1, LITAF, LNPEP, LONP1, LPXN, LRCH1, LRIF1, LRIG3, LRPPRC, LRRC58, LRRC61, LRRN1, LSM12, LSM2, LSM3, LSM4, LTAP1, MAD2L1, MAF, MAGT1, MAN1B1, MAN2B1, MAP3K4, MAPK14, MARCHF6, MARCKS, MARCKSL1, MARK3, MARVELD1, MAT2A, MATN2, MATR3, MBD2, MBNL1, MCL1, MCM3, MCM7, MCMBP, MCTS2, MDFIC, MDGA1, MDH1, MDK, MED28, MED9, MELTF, METTL2B, METTL4, METTL9, MFAP1, MFN2, MGAT3, MGLL, MGST1, MICAL3, MIER1, MIOS, MKNK2, MKRN1, MLEC, MLF2, MLLT11, MMGT1, MOB1A, MON1B, MPZ, MPZL1, MRI1, MROH1, MRPL2, MRPL33, MRPL40, MRPL42, MRPL43, MRPL44, MRPS16, MRPS25, MRPS6, MSH2, MT-ATP6, MT-ATP8, MT-CO1, MT-CO2, MT-CO3, MT-ND1, MT-ND2, MT-ND4, MT-ND4L, MT-ND5, MTA1, MTCH1, MTCH2, MTPN, MUC16, MUC19, MUC4, MVB12B, MXD3, MYC, MYDGF, MYH9, MYO1E, MZT2A, NACA, NAE1, NAGPA, NAPRT, NARF, NARS1, NCAM1, NCAPH2, NCLN, NCOA5, NDFIP1, NDOR1, NDUFAF8, NDUFB11, NDUFB8, NDUFS5, NDUFV1, NECAP1, NECTIN4, NEDD8, NEK2, NEK4, NEK7, NEK9, NFATC2IP, NFE2L1, NFE2L2, NFXL1, NGRN, NIF3L1, NIN, NIPSNAP1, NOA1, NOC3L, NOMO3, NOP9, NOTCH2, NPDC1, NPEPPS, NPTN, NR2F2, NRBP1, NRDE2, NREP, NRXN1, NT5C, NTN1, NUBP1, NUCKS1, NUDT21, NUFIP2, NUMA1, NUP153, NUP214, NUP62, OAS2, OAS3, OAZ1, OBSL1, OCLN, OGA, OGT, OR2A25, OST4, P2RY11, P4HB, PABPC1, PABPC3, PACC1, PAFAH1B1, PAK1, PARP10, PBRM1, PCBD1, PCBP2, PCBP4, PCDH11Y, PCLAF, PCSK9, PCTP, PCYOX1L, PDCD2, PDCD4, PDCD6IP, PDIA3, PDIA6, PDZD8, PEDS1-UBE2V1, PFN1, PGK1, PGM1, PGS1, PHF2, PHIP, PHTF2, PIP5K1A, PJA2, PKIG, PKM, PKNOX1, PLAGL1, PLCG2, PLEKHA1, PLEKHF2, PLEKHG3, PLEKHG4B, PLEKHM1, PLIN3, PLXNA1, PLXNA4, PLXND1, PMPCB, PNISR, PNMA8A, PODXL, POFUT1, POLM, POLR3E, POLRMT, POM121C, POTEJ, POU2F1, PPA2, PPARGC1B, PPFIA1, PPIA, PPIF, PPIG, PPIL2, PPIL3, PPM1B, PPOX, PPP1CB, PPP1R12A, PPP1R12C, PPP1R8, PPP2CA, PPP2R1A, PPP2R5D, PPP4R1, PPT1, PRC1, PRKCD, PRKDC, PRKRIP1, PRMT2, PROSER1, PRPF18, PRPF19, PRPF8, PRR14, PRR5-ARHGAP8, PRRC2B, PRRC2C, PRTG, PSAP, PSAT1, PSMA1, PSMA4, PSMB5, PSMC5, PSMC6, PSMD3, PSMD5, PSMD7, PSMF1, PTBP1, PTDSS2, PTGES3, PTK2, PTMA, PTPN1, PTPN11, PTPRCAP, PTPRD, PTPRF, PWP2, PWWP2A, PXDN, PXN, PYCR1, PYM1, QRICH1, QSOX1, R3HDM2, RAB11B, RAB12, RAB6A, RAB7A, RABAC1, RABGGTB, RAC2, RACK1, RAD51AP1, RALA, RALGAPA1, RALGPS2, RANBP1, RAP2B, RAPGEF1, RAPH1, RASA4B, RASSF5, RBM19, RBM25, RBM33, RBM5, RCAN3, RCC2, RCOR2, REEP3, RER1, RGPD2, RGS10, RHBDF2, RHOA, RHOBTB3, RIC8A, RIMBP3, RIMBP3C, RIPOR1, RMC1, RNASE6, RNF111, RNF150, RNF166, RNF167, RNF170, RNF213, RNF26, RNF41, RO60, ROMO1, RPL11, RPL12, RPL13, RPL13A, RPL15, RPL17, RPL17-C18orf32, RPL18A, RPL22, RPL22L1, RPL23, RPL24, RPL28, RPL3, RPL30, RPL31, RPL32, RPL35, RPL37A, RPL38, RPL39, RPL4, RPL7L1, RPL8, RPL9, RPLP0, RPLP1, RPLP2, RPS11, RPS13, RPS16, RPS18, RPS2, RPS20, RPS23, RPS24, RPS26, RPS27A, RPS29, RPS3, RPS6, RPS9, RPSA, RPUSD3, RRAGD, RRP36, RSAD1, RSF1, RSPRY1, RTF1, RTN3, RUFY3, S1PR2, SAP130, SARS2, SBF2, SCAMP1, SCAP, SCD, SCNM1, SCPEP1, SCRN1, SDHAF2, SDHB, SDHC, SEC11A, SEC23A, SEC61A1, SELL, SEMA3F, SEMA6C, SENP1, SEPTIN10, SEPTIN11, SEPTIN6, SERF2, SERINC2, SERPINB6, SETD2, SETD5, SF3A3, SF3B4, SFRP1, SGCB, SH3GL1, SH3KBP1, SHC1, SHMT1, SHMT2, SIGMAR1, SIM2, SINHCAF, SIPA1L1, SKIC2, SKIDA1, SLAMF6, SLC12A6, SLC12A7, SLC12A8, SLC16A1, SLC17A3, SLC18B1, SLC1A3, SLC25A11, SLC25A15, SLC25A3, SLC25A44, SLC25A6, SLC29A1, SLC29A3, SLC2A3, SLC38A1, SLC41A1, SLC43A3, SLC44A2, SLC6A9, SLCO4A1, SLK, SLMAP, SMAD2, SMAD6, SMARCA1, SMARCA2, SMARCD2, SMARCE1, SMDT1, SMG1, SMYD4, SMYD5, SNRNP25, SNRPD3, SNRPN, SNU13, SNURF, SNW1, SNX13, SORD, SOX4, SOX8, SP100, SPART, SPAST, SPCS2, SPCS3, SPEN, SPRED1, SPRY3, SRCIN1, SRF, SRGN, SRP68, SRP72, SRRT, SRSF2, SRSF3, SRSF6, SRSF9, SSR4, STAT1, STK17B, STK35, STK38L, STMN1, STMP1, STRAP, STT3B, STXBP3, SUCLG1, SUDS3, SULF2, SUMO2, SUMO3, SYMPK, SYNRG, SYT7, SZRD1, TAB3, TACC3, TAF1D, TAGLN2, TALDO1, TAOK3, TARS1, TAX1BP1, TAX1BP3, TBL1XR1, TCL1A, TCOF1, TCP1, TCTA, TEAD3, TENT4A, TEX261, TFAP4, TFRC, TGIF1, THOC6, TIAL1, TICAM1, TIGD5, TIMM10B, TIMM23, TJAP1, TJP2, TKT, TLN1, TM9SF1, TMBIM6, TMCO6, TMEM107, TMEM123, TMEM132A, TMEM147, TMEM184C, TMEM245, TMEM248, TMEM250, TMEM259, TMEM41B, TMEM43, TMEM50A, TMPO, TMSB4X, TNFAIP3, TNPO1, TNPO2, TNS4, TOB1, TOB2, TOGARAM1, TOLLIP, TOMM40, TOMM7, TOMM70, TOP2B, TPI1, TPPP, TPR, TPT1, TRAF7, TRAPPC1, TRIP10, TRIP13, TRMT112, TRNP1, TRRAP, TSC2, TSC22D3, TSSC4, TTC17, TTC23, TTC3, TTC38, TTL, TUBA1A, TUBA1B, TUBA1C, TUBA4A, TUBB, TUBB4A, TUBB4B, TUFM, TXNDC5, TYSND1, U2SURP, UBA1, UBA52, UBAP2L, UBB, UBC, UBD, UBE2G1, UBE2H, UBE2J1, UBE2L6, UBE2M, UBE2R2, UBE2V1, UBE3C, UBE4A, UBL3, UBL5, UBL7, UBR1, UCHL1, UHMK1, UHRF1, UNC5B, UPRT, UQCR11, UQCRH, URB2, UTP14A, UTP4, UTP6, UTRN, VAMP3, VANGL1, VAPA, VEGFA, VEGFB, VMA12, VOPP1, VPS13C, VPS25, VPS26B, VPS35, VPS39, VTI1B, WAC, WARS1, WASF2, WASHC2A, WASHC5, WBP11, WDR26, WDR27, WDR45B, WDR73, WDR74, WDTC1, WIZ, WLS, XRCC6, YBX2, YIPF4, YJEFN3, YWHAB, YWHAE, YWHAQ, YWHAZ, ZBED1, ZBTB41, ZDHHC18, ZDHHC20, ZER1, ZFAT, ZFHX3, ZFP36L1, ZFP91, ZFYVE27, ZIK1, ZKSCAN1, ZMIZ1, ZNF142, ZNF160, ZNF175, ZNF202, ZNF207, ZNF224, ZNF232, ZNF251, ZNF277, ZNF282, ZNF292, ZNF354B, ZNF470, ZNF500, ZNF518A, ZNF646, ZNF649, ZNF678, ZNF839, ZZEF1
Column: aem-69-06-e240496.nxml-Table_S1-Target

Paper: PMC12548577
